Paper: PMC4731318
Source: Rummagene, which extracts columns of genes from supplementary tables. Genes are given as human symbols even where the study used another organism, and not in the table's order.

Column: NIHMS66180-supplement-Supplementary_Tables_3-13.xls-Table_4-Unnamed_4
Caption: identified and validated mutations of interest by a combination of Sanger and tagged-amplicon sequencing (**Supplementary Tables 3 and 4**)
Genes (844): PFKFB3, IREB2, ZNF879, SEC31A, ZNF99, ZMIZ2, PTPRN2, RPTOR, LTB, S1PR1, COL16A1, KRTAP29-1, VWDE, TNKS2, MICAL2, ASXL1, PTPN13, HMGB2, H2AC7, AGBL1, OR51Q1, BRD2, CENPF, MPDZ, ABL1, MAP3K10, B4GALNT4, ALDH3A2, CRY2, TRPM1, TRIM51, HIP1R, SYNE3, HNRNPCL1, PTGDR2, TENT2, CLXN, CCDC171, INTS10, DCHS1, ASIC4, BCL2, AVPR1A, NR4A2, NUP153, HEATR5B, RPS6KA1, SOWAHB, PPP4R3A, IL1RAPL2, C1QTNF5, HDLBP, ZNF195, ADPRS, GALC, CELSR1, MTMR4, HCN4, TTC38, MUC4, RC3H1, ATAD1, ZNF76, GNMT, GAS2L3, KRT84, CHD8, CACHD1, ERICH5, WWC2, SLC17A2, HUWE1, KMT2C, IRF8, ZNF469, HPS5, DSC2, ZFPL1, KAT6B, MEGF10, RASEF, C1R, LMLN, CSMD2, XPNPEP1, SIN3B, MDGA1, DNAI7, KRT4, FCGBP, SEMG2, FAS, TIA1, TATDN2, H1-4, C21orf91, CIBAR2, ABCB5, PIKFYVE, TAS2R14, MEX3A, PPFIA2, SCN5A, OR7C1, GLI3, GPR39, OR2L8, AKAP12, DENND6A, ACTB, PCDHA4, TMF1, ELF4, ALOX15, BRD9, ERICH3, DLGAP2, ADAD1, WDR48, TAS2R30, COL18A1, GRIA1, TRMT11, ATP6AP1, SEC24B, MACC1, USP37, NFASC, DMD, MSH2, BDP1, USP42, SPAG17, EPB42, BMP10, TRPS1, PRICKLE2, RARB, LIPC, ATP13A2, ERCC5, PEX5L, SACK1D, SMPDL3A, PM20D1, PYHIN1, MUC6, ABI3BP, FGB, CHRNA4, TRAPPC14, DNM1L, CSPG4, DNASE1L1, LPIN3, CYP4X1, SERPINB13, MAGEC1, HTRA1, RHEBL1, TMUB1, CDH6, PABPC3, ZFPM2, APOA1, TAS2R43, GNG10, PAWR, ADTRP, BCL6, GABBR2, DNAH6, ARHGEF5, FAM161A, NR2F2, ASIC1, CHTF8, PLAC9, UCHL5, RASAL2, MYBPHL, ITPRIPL1, IQCF1, HS3ST5, F13A1, OLR1, IYD, FMR1NB, KNTC1, ZNF566, ADAM33, LRFN2, DENND4A, LIMS1, GAS1, GSDMB, BACH2, HKDC1, ITIH1, ZNF66, CCDC9, SCAND1, COBL, IL23A, MRC2, ENTPD3, FCN1, ATP8B1, UCP3, PPM1L, CATSPER2, SERPINB2, CDH17, KNDC1, C2CD3, KRT8, CACNA2D2, CMBL, CDK1, RLIM, FAT3, TNFRSF14, CFAP43, PIGB, TMEM132D, PTPRB, AFF2, TNRC18, NRBP1, SLC19A1, NBEAL1, HEMGN, TBC1D4, CCND3, COMT, HOXA2, GPC6, CTNNBL1, SEC23A, UCKL1, MBTPS1, WDPCP, THUMPD2, IFI35, VPS39, TMC5, CDS1, LENG1, INTS14, CRYBB3, MARCHF8, GFRA2, DKC1, ZNF20, ELAVL2, TYK2, IARS2, PPP2R5D, CCDC7, MYCBP2, TOP2A, F13B, DENND2B, USPL1, RNMT, ZNF700, CDKN1C, FAT1, THAP11, LEPR, TMC1, PPP1R9A, IL1RAP, OPHN1, IQUB, CDH10, TRHDE, CDH19, SPTLC3, KMT2D, POTEH, ATP6V1B2, LGI1, TNK1, FOXO1, SLC2A11, NHERF1, PIWIL3, CDC14B, SCAND3, TMA16, CDADC1, ANK2, PLXNA4, ATP6V0A4, HS3ST6, TNRC6A, NEB, CDKL5, SPTA1, KIAA1210, SIN3A, UGGT2, TBC1D9B, KIDINS220, MUC21, EIF4G3, FAM167B, WDR11, SPATA31E1, PPP4C, MAGEA10, TRPT1, SF3A3, SEC61A1, ZNF532, RNF220, UGT2B4, OR2F1, RTF1, TYRO3, HRNR, TM9SF1, ACHE, TBX22, DDX25, ARHGAP42, BNC1, MYH13, CIITA, EEIG1, MED19, RIC1, GYPA, SIPA1L3, SNTG1, ZNF599, TAF4, CSNK1G1, CRELD1, PNPLA7, CDR2L, NFKB1, CAMTA2, SMG7, SLC45A1, OR4A15, FKBP6, PPFIA3, POLR2K, DDI1, ZNF25, NSUN7, RUVBL2, TAS2R19, TENM1, ABCA1, ZNF44, MYH9, SRGAP2, SYNCRIP, TMEM132A, TRMT5, TOP2B, SPON1, PRL, SEMA4D, CSMD3, STK32A, ARHGEF15, FAM181B, YLPM1, TTC28, RMND5A, GRK4, KIF7, PGBD5, LRRK1, ARHGAP21, RPL11, SEMA3C, NPTN, PCK2, SORCS1, DNM3, IARS1, COL11A1, DNAH5, PRRC1, RASSF3, HTR3D, F5, TTF2, NCOA1, FYTTD1, TRAK2, SPG11, GPR179, PLXNB3, BCR, COPA, DLD, C3orf70, ZNF717, TMEM14B, OR2AE1, PER2, PSPH, LIMK1, CCDC27, ZNF438, DNAH7, HDAC9, GATA6, SLC6A15, FSIP2, FHOD3, LHX5, GPAM, PSPC1, LAMA4, SLC66A2, MDC1, FZD6, IKZF4, SCN4A, COL27A1, SV2C, ZNF860, IER3IP1, HDAC5, MYH8, ITPR2, SYT14, RPL10L, WDR20, TANC1, NECAP1, DLG1, CD34, AJAP1, RRBP1, MFHAS1, TCHH, IGFL2, MPND, CDH9, NMS, CDH23, TFAP2A, NOVA2, KRTAP5-3, ENTREP2, DHX29, OR5K3, ADGRL1, GNAL, BTG1, SIL1, PGLYRP2, CEP250, MTA3, GPR85, MCPH1, ILDR1, SPATA7, RFC1, LCT, SYTL2, ARMCX1, LRP1B, NDST3, SLC9A7, HMGXB4, YIPF7, FHL1, FRMD7, ADIG, ZNF285, RECQL, MTHFD1, GDF10, DENND3, EIF3I, RAB4B, MICB, OSMR, IL33, DKK2, ARID5A, SPANXN2, ARHGEF10, HGF, PTPRM, PFKP, ARHGAP30, ANKRD62, SCN2A, SLX4, NR3C1, GNB2, KRTAP9-1, PDZD7, CLSPN, GPR160, GZMH, FAM50B, CHMP3, PSMF1, DCT, NXPH1, ZNF7, GNA13, NKX6-2, CDC42BPG, SLC11A2, INHBB, BCL11B, CABIN1, PPP1R18, STK32B, CR1, MED27, DDX59, ZAN, DST, FREM2, ADAMTS18, BAZ2A, SAMD9, MEI1, VMA12, MEF2B, ACOT2, SRBD1, ASB18, TRANK1, FRG1, RTN3, NRF1, PPARG, NRDC, PSKH2, LRP1, ACIN1, ARHGAP28, ANKRD36, PCSK6, MALT1, GIMAP6, NTN1, DKK3, WDR62, TCF20, RGS12, ANKS6, FAM13B, SPSB2, CNST, CCDC88B, NR2F6, SPINK9, BCO1, BRINP3, LZTS1, ALKBH2, SLC26A9, PLEKHH2, RECK, BCL7A, HSPBAP1, APOE, SMYD4, CFAP157, LTBP1, MUC16, RBM46, ZNF143, TLR4, ZNF846, CD14, KIF24, AMER1, NCOR1, SLC25A31, ZBTB16, DIO2, STOX2, TJP2, C10orf120, DIP2A, ADAMTSL3, GOLGA6L2, LAMA3, ALS2, ATP2B2, NF1, PCSK1N, C17orf75, CFAP54, AMOTL2, DRC8, GON4L, LMTK2, PARD3B, QTMAN, CP, PURA, TNK2, OSBPL5, OR2G2, SIGLEC1, JAM3, LAMP3, ARHGAP15, DDX20, TPRN, THG1L, TP63, PARN, MITF, DNHD1, SNX2, AFTPH, MYO16, HEATR1, ZFP36L2, VIM, IKZF1, CASP10, PI4KB, COL2A1, CNTRL, KCNN2, ARID1A, OR5AP2, CLK3, SCT, GRID2IP, SRPRA, MYLK2, CAMSAP1, ICE1, GMEB1, HHIPL1, CD28, EVA1A, GEMIN5, NINL, HAS2, MAGEA12, CADPS2, USP7, SLCO6A1, PWWP2B, PRB2, MAP2K3, TEX44, MINK1, HDAC3, DCC, TOP3B, HMGA1, FNBP1, KMT2A, MYRFL, GDAP1L1, ARHGEF12, ZNF764, KLHL40, COL4A3, PRRC2B, PTPRZ1, L3MBTL4, ACVR2B, SGK1, ATP8B2, TRIM62, BHLHE41, TRIB3, DCHS2, AFDN, ABCC6, CHST15, PRR14L, WDR19, ACACB, FRG2C, MAP2K1, GPR162, FLG, TTN, RINT1, VPS13C, TMEM183A, TNFAIP3, ZNF583, USP24, RRAGC, NELL1, ITPKB, FAM9B, WNK1, TBL1XR1, OR1F1, ASTE1, PZP, ANO10, CCDC88A, CRLS1, SI, TUBD1, POLG2, ARMCX4, ADRA2A, GALNT6, CSRNP1, SLC17A8, SUPT5H, LYST, TRA2A, USP2, RAD51C, KCNU1, CAPN2, PLXND1, MIA2, MCOLN2, TAS1R1, FOXO4, TEKT4, ICE2, RABGAP1, RHBDD2, TP53, BIRC2, SLC5A7, SCN10A, CTSH, PDZRN4, VPS72, NKTR, FAM193A, R3HDM1, ZNF451, ITIH2, SLF1, KIF16B, ARSD, ZC3H12B, GUCY1A2, JPH3, ATP2C2, PSD3, LILRA4, UNC80, ZKSCAN8, ZNF239, ANKRD17, CORO6, CSMD1, GAK, OR4C46, TXNDC15, BCL9L, ACTN4, DYSF, HECW1, TCF7L2, SETDB1, TCERG1L, TBC1D5, CEACAM3, GLT6D1, ARMC6, C6orf15, HECTD4, CPB2, SMPD4, CMYA5, ANAPC4, MKI67, CEP170B, CGN, CMKLR2, ANGPTL1, GLG1, C1orf56, ZNF367, B2M, SAMD7, TECPR1, ZNF536, UBE2E3, RELCH, PIK3CD, KANSL3, POLR3B, VEGFC, MYCBP, AMPD1, IZUMO3, TLL1, AMPH, LRRN3, ZBTB40, LCMT2, SPTAN1, ACADM, TSPYL5, OSCP1, UPF2, ARID3C, KCNJ16, TWF1, OR2V1, ARMCX5, GDA, HLA-B, ARF6, CREBBP, PRUNE2, TFRC, RNF146, ABCB7, KCNB2, ANO1, ADGRL4, LAMB2, FAM120B, ABCB11, NRK, NLRP13, MYH11, EPB41L4A, OR5K4, LRRC7, GNAI2, TXNDC5, CLOCK, PCDHGA12, ARPP21, MGAT1, OR2T2

Column: NIHMS66180-supplement-Supplementary_Tables_3-13.xls-Table_4-Unnamed_5
Caption: identified and validated mutations of interest by a combination of Sanger and tagged-amplicon sequencing (**Supplementary Tables 3 and 4**)
Genes (837): GATA6, IER3IP1, GFRA2, PAWR, ATP6AP1, HECW1, AVPR1A, ARHGAP21, PZP, PABPC3, CHRNA4, TNKS2, VEGFC, SMG7, ICE2, SLX4, DST, MED27, SYT14, ZNF367, PER2, RASEF, TFAP2A, NMS, MYCBP2, CRLS1, NEB, ITIH2, ALS2, GPR85, MEGF10, ARHGAP15, GNAI2, ADAM33, PRB2, ADPRS, KCNJ16, CMBL, EVA1A, THUMPD2, MSH2, MRC2, FZD6, ITIH1, TXNDC15, ZNF846, LRFN2, HEMGN, GON4L, ZNF451, IARS2, CMKLR2, SLCO6A1, MUC16, GNA13, PCK2, RAD51C, ARF6, CSMD3, RASAL2, CSMD1, NECAP1, ACOT2, GNB2, GPC6, RARB, ENTPD3, CCDC7, AMPD1, NR2F6, ZNF469, HGF, ARID1A, CLOCK, ZNF76, ARHGAP28, LIPC, ZFP36L2, OPHN1, TM9SF1, NXPH1, TRMT11, FAM120B, HCN4, PIKFYVE, TNRC6A, ACTB, ERICH5, NKTR, MYCBP, OR2T2, FHOD3, MED19, CHD8, TRA2A, TAS2R30, ARPP21, ARSD, CP, IFI35, IRF8, HAS2, ABCB11, MACC1, DKK2, CDC42BPG, ARID3C, L3MBTL4, TBC1D5, ITPKB, LEPR, RIC1, FRMD7, WWC2, ZBTB16, USP37, CLSPN, BCO1, RNF146, MYH9, CDK1, IL33, SCT, DNAH6, ABI3BP, OR2F1, ACACB, IL1RAP, CEP170B, XPNPEP1, ATP6V1B2, NBEAL1, OSBPL5, KIAA1210, TIA1, CFAP157, ANKS6, C21orf91, LTB, CELSR1, WDR62, OLR1, SCN2A, YLPM1, ZFPL1, HEATR1, PTPRB, ASB18, LAMA3, DENND2B, WDPCP, ABCB7, ZNF860, DIO2, ARHGEF15, SACK1D, AMER1, BNC1, TBC1D9B, SPSB2, RTF1, TNRC18, ALDH3A2, GUCY1A2, OR4A15, SPG11, TRIM51, RECQL, SEMA3C, SERPINB2, ATAD1, HTR3D, STOX2, SAMD9, ELAVL2, GRID2IP, GAS2L3, TMEM132D, PRICKLE2, HTRA1, SCN10A, CORO6, GABBR2, SLC25A31, JPH3, PFKP, FSIP2, CIITA, CHMP3, MGAT1, HPS5, IQCF1, THG1L, LRRN3, ARHGEF5, ZNF66, SMPDL3A, LHX5, CASP10, RPL10L, BDP1, F5, LZTS1, HDAC9, PGLYRP2, HEATR5B, SUPT5H, HLA-B, COL18A1, C1orf56, PRR14L, HDAC3, FAT3, WDR11, ZNF717, TMC5, TWF1, KMT2A, KRT4, KIF7, ACIN1, ZAN, CRELD1, PCSK1N, GLG1, EPB41L4A, NRK, CCDC171, POTEH, PIWIL3, ARHGEF10, CDKL5, APOE, TCERG1L, RPL11, KAT6B, CDC14B, ACHE, FMR1NB, SPTLC3, ANO10, KRT8, DNAH7, TMA16, PDZRN4, UCKL1, CMYA5, NRF1, MALT1, GPR160, TMC1, UGT2B4, TRANK1, SIGLEC1, COL11A1, SRBD1, KRTAP29-1, DNM1L, RPTOR, DCHS1, SLC17A8, ZNF566, TANC1, ILDR1, KMT2C, HDAC5, HS3ST6, DHX29, USP24, HDLBP, CADPS2, PARD3B, CSMD2, DDX20, MYBPHL, LMLN, BCL7A, DKC1, CDS1, DCC, CHST15, DYSF, RASSF3, TNK2, SLC5A7, FLG, KIF24, H2AC7, PTPRM, RLIM, ARMCX4, ADTRP, NUP153, GLI3, TTN, CATSPER2, C1R, MBTPS1, PM20D1, TBL1XR1, SLC17A2, MPND, MTA3, ADGRL1, ITPRIPL1, ZC3H12B, FREM2, SALL3, NCOA1, CDADC1, EEIG1, LYST, SIN3B, COMT, ATP8B1, ZNF44, AKAP12, HHIPL1, GMEB1, S1PR1, SEMA4D, USPL1, PTPRZ1, ACTN4, PRUNE2, EIF3I, ATP2B2, SPINK9, TTC28, SGK1, CAPN2, KNDC1, KIF16B, LPIN3, DNAH5, PEX5L, INHBB, FRG1, ELF4, ASTE1, RAB4B, FAM181B, ABCC6, ITPR2, BIRC2, TNK1, BCL9L, LTBP1, SRPRA, AFTPH, SLC11A2, TCHH, TOP2B, PPP4R3A, GALNT6, BMP10, ZNF195, PPP4C, DLG1, DRC8, TOP2A, MTHFD1, IARS1, KMT2D, GYPA, PSMF1, ZNF99, MITF, NR4A2, MDGA1, CAMTA2, RC3H1, CAMSAP1, CACNA2D2, PPARG, DLGAP2, PSPH, TENM1, KRTAP9-1, PLXNA4, CRYBB3, USP7, RTN3, NFKB1, TVP23C, CSRNP1, FAM9B, AFF2, ABL1, ANKRD62, FGB, LRRC7, IKZF1, PURA, CCDC88B, POLG2, DKK3, AMPH, GAK, SCAND1, FKBP6, UPF2, CDR2L, COL4A3, DNAI7, SPATA7, NINL, QTMAN, KRT84, MYH11, ZNF536, PPM1L, TP53, OR1F1, KCNB2, TRIB3, NR3C1, NTN1, FAM161A, LAMA4, RNMT, SETDB1, WDR48, ATP6V0A4, SLC66A2, CD14, ZNF25, ZNF239, SLC26A9, IZUMO3, B4GALNT4, ARHGEF12, MFHAS1, GNAL, ANAPC4, NFASC, INTS10, CHTF8, PSPC1, MUC21, CACHD1, TUBD1, STK32B, KNTC1, USP2, ZNF599, TP63, FAS, USP42, ABCB5, KIDINS220, TRMT5, PRRC1, MAGEA10, RABGAP1, PLAC9, CFAP43, ANKRD36, ARMCX1, PPFIA2, C2CD3, EPB42, NKX6-2, NOVA2, ADIG, SMYD4, ZKSCAN8, SEMG2, FHL1, AFDN, TCF7L2, FAM13B, LGI1, LIMS1, CNTRL, SEC23A, ACVR2B, SF3A3, MYH13, DMD, TJP2, UNC80, SOWAHB, COL2A1, DDI1, DENND4A, CFAP54, RBM46, AMOTL2, HRNR, POLR2K, MUC6, TAF4, ATP13A2, SCN5A, ICE1, OR5AP2, SPTAN1, ZFPM2, ZNF764, SLC2A11, OR2G2, STK32A, VIM, SLC6A15, WNK1, MAGEA12, TNFAIP3, LCT, VPS72, TNFRSF14, KANSL3, H2BC4, IL1RAPL2, CCND3, NR2F2, DENND3, CLXN, NELL1, IREB2, SAMD7, DDX59, ERICH3, GPAM, SIL1, TMEM132A, C3orf70, PLEKHH2, ARID5A, DIP2A, LILRA4, TLR4, RGS12, ARMC6, RNF220, GLT6D1, ENTREP2, NRBP1, CENPF, PYHIN1, TMF1, CGN, SEC61A1, POLR3B, TAS2R43, MAP3K10, MTMR4, TATDN2, LCMT2, CDH23, SIPA1L3, CDH10, FNBP1, TXNDC5, CDKN1C, TRPS1, C17orf75, LENG1, VPS13C, UBE2E3, IQUB, SLCO1B3-SLCO1B7, PSKH2, BRINP3, ZNF20, UCP3, PPP1R9A, ABCA1, THAP11, BCL11B, VPS39, LRRK1, B2M, TBX22, BACH2, PIGB, PIK3CD, PDZD7, CDH9, KLHL40, SNTG1, MARCHF8, SEC24B, ANO1, GSDMB, WDR19, HNRNPCL1, OR5K4, VWDE, TRPT1, KCNU1, RHBDD2, F13B, RELCH, FAM167B, GZMH, NSUN7, LMTK2, TMEM14B, NPTN, RMND5A, ARHGAP30, GIMAP6, ZNF879, SCAND3, ADAMTS18, LIMK1, NF1, TPRN, GRK4, PPFIA3, GALC, BRD2, MYO16, WDR20, TYK2, HMGB2, TCF20, OR7C1, CTSH, GEMIN5, PTPRN2, FAM50B, SYNE3, GDA, FAM193A, FCN1, ASIC1, DENND6A, OR51Q1, APOA1, HOXA2, OR4C46, PPP2R5D, ASIC4, GNMT, GOLGA6L2, TMEM183A, ARHGAP42, ZBTB40, HIP1R, BAZ2A, MDC1, PI4KB, ZMIZ2, COPA, SI, SLC45A1, PLXND1, PGBD5, NRDC, TEX44, ANGPTL1, PPP1R18, SV2C, TRHDE, TECPR1, SCN4A, ADRA2A, JAM3, AJAP1, YIPF7, RRBP1, SLF1, CPB2, ZNF583, UGGT2, MEX3A, TAS1R1, PARN, ALOX15, MINK1, MYRFL, LRP1, GNG10, LAMB2, SYTL2, HMGA1, SIN3A, ARMCX5, BHLHE41, DDX25, SLC19A1, HS3ST5, IYD, NCOR1, COL27A1, HECTD4, KIAA2012, FAT1, ZNF700, COBL, TBC1D4, RRAGC, OSCP1, ERCC5, RECK, MCOLN2, TTC38, R3HDM1, CSPG4, ATP8B2, RPS6KA1, HUWE1, ANKRD17, BRD9, GRIA1, COL16A1, C1QTNF5, DCHS2, SNX2, MUC4, BCL2, C6orf15, GAS1, TMUB1, OXR1, PSD3, BTG1, CEP250, CDH6, ADGRL4, CDH17, MYH8, CDH19, NLRP13, CRY2, PCSK6, KCNN2, FOXO1, TYRO3, MAGEC1, MAP2K3, CREBBP, CEACAM3, FOXO4, CIBAR2, SMPD4, SYNCRIP, FRG2C, H1-4, CR1, OR5K3, CNST, ZNF143, TRAPPC14, LRP1B, SLC9A7, SPTA1, ANK2, TENT2, FYTTD1, TTF2, MEI1, SPAG17, ZNF532, CYP4X1, PTPN13, PCDHGA12, NDST3, TRAK2, OR2AE1, ZNF7, MAP2K1, ASXL1, EIF4G3, PRL, TLL1, ADAMTSL3, ZNF438, DNASE1L1, SERPINB13, HSPBAP1, NHERF1, PWWP2B, LAMP3, IKZF4, MPDZ, DNM3, ZNF112, CD34, TEKT4, SORCS1, ACADM, GDAP1L1, GPR39, TAS2R19, MYLK2, PTGDR2, DCT, INTS14, CTNNBL1, ALKBH2, C10orf120, TRPM1, PNPLA7, MICB, IL23A, DSC2, RHEBL1, SPATA31E1, CD28, UCHL5, CCDC88A, ADAD1, BCR, MKI67, KRTAP5-3, TRIM62, IGFL2, VMA12, TFRC, TSPYL5, OR2V1, CCDC9, PCDHA4, RFC1, SEC31A, MCPH1, PLXNB3, ATP2C2, TOP3B, DNHD1, HKDC1, CSNK1G1, HMGXB4, CCDC27, BCL6, DLD, F13A1, CLK3, PFKFB3, RUVBL2, RINT1, GPR162, CABIN1, OSMR

Column: NIHMS66180-supplement-Supplementary_Tables_3-13.xls-Table_5-Unnamed_4; NIHMS66180-supplement-Supplementary_Tables_3-13.xls-Table_5-Unnamed_5
Caption: identified and validated mutations of interest by a combination of Sanger and tagged-amplicon sequencing (**Supplementary Tables 3 and 4**)
Genes (6): RRAGC, MLST8, RRAGA, RRAGD, RPTOR, MTOR
